Paper: PMC10884399
Source: Rummagene, which extracts columns of genes from supplementary tables. Genes are given as human symbols even where the study used another organism, and not in the table's order.

Column: 41467_2024_46060_MOESM4_ESM.xlsx-Figure_3ab-Unnamed_1
Genes (8): C4A C6 C9 C7 C2 C5 C3 C12orf57

Column: 41467_2024_46060_MOESM4_ESM.xlsx-Figure_5a-Unnamed_2
Genes (7): C5 C6 C2 C3 C7 JUP C4A
